Paper: PMC10272887
Gene lists read by software from the paper's tables and supplementary files (Rummagene). Names were converted to human gene symbols, whatever the organism studied; row order is not kept.

Column: mgen-9-997-s001.pdf-0-LYRM1
Caption: Supplementary material 1  Click here for additional data file
Genes (18): ACSL1, CBS, CHMP5, CISD2, EGR1, GCLC, LAMP2, MT1G, MUC1, PML, PPARG, QSOX1, RB1, SCD, STAT3, TIMP1, TOR2A, TRIM21

Column: mgen-9-997-s001.pdf-1-LPIN1
Caption: Supplementary material 1  Click here for additional data file
Genes (10): ATM, BRPF1, DCAF7, EGLN2, MTCH1, MYCN, NR1D2, OSBPL9, PAQR3, SMAD7

Column: mgen-9-997-s001.pdf-3-SCD; mgen-9-997-s001.pdf-4-EGLN2; mgen-9-997-s001.pdf-9-MAPK14; mgen-9-997-s001.pdf-10-CDC25A
Caption: Supplementary material 1  Click here for additional data file
Genes (7): CBS, CDC25A, EGLN2, MAPK14, PARP16, PARP8, SCD

Column: mgen-9-997-s001.pdf-5-USP11; mgen-9-997-s001.pdf-8-EGLN2; mgen-9-997-s001.pdf-11-PARP16
Caption: Supplementary material 1  Click here for additional data file
Genes (6): CDC25A, EGLN2, MAPK14, PARP16, PARP8, SCD

Column: mgen-9-997-s001.pdf-6-CDC25A
Caption: Supplementary material 1  Click here for additional data file
Genes (9): CBS, CDC25A, EGLN2, IDO1, MAPK14, PARP16, PARP8, SCD, USP11

Column: mgen-9-997-s001.pdf-7-SCD; mgen-9-997-s001.pdf-13-MAPK14
Caption: Supplementary material 1  Click here for additional data file
Genes (8): CBS, CDC25A, EGLN2, IDO1, MAPK14, PARP16, PARP8, SCD
